Source: Rummagene, which extracts columns of genes from supplementary tables. Genes are given as human symbols even where the study used another organism, and not in the table's order.

Genes (38): ATP6V1F, C6orf15, FBXO32, GMPPB, INPP5F, LAG3, LIME1, LRRC37A, LTN1, MAP3K7CL, MAPT, MED1, MIA3, MPI, MRPL35, MST1, MST1R, MTSS1, MYOZ1, NDUFAF3, NFATC2IP, NSF, PDLIM5, PHIP, RHOA, RNF123, ROCK2, SEC24C, SENP3, SENP7, SERPINF2, STARD3, STRN, TAPT1, TCAP, TNFRSF6B, ZBTB17, ZNF664
Column: v1.xml-Table_1-Protein_gene_name

Paper: PMC13214498
